Paper: PMC3784563
Source: Rummagene, which extracts columns of genes from supplementary tables. Genes are given as human symbols even where the study used another organism, and not in the table's order.

Column: pgen.1003821.s019.xlsx-Table_S7-Unnamed_7
Caption: and 1564 downregulated genes defined by >1.2-fold change in expression with a P value<0.05 (**Table S7**)  Genes downregulated by Ago1 knockdown (>1.2 fold, P<0.05).(XLSX)  Click here for additional data file
Genes (1233): AADAC AARS1 ABCD4 ABCF2 ABCF3 ABCG2 ABHD17C ABTB3 ACAD9 ACBD3 ACBD5 ACD ACOT2 ACTL7B ADAM19 ADAMTS3 ADAMTSL3 ADAR ADCY6 ADGRA3 ADGRG1 ADGRL1 ADRM1 AEBP1 AGGF1 AGO1 AGO2 AGPAT1 AGPAT5 ALDH1A3 ALDH1L2 ALDH5A1 ALG10B ALYREF AMMECR1L AMN1 ANAPC15 ANKAR ANKMY2 ANKRD39 ANKRD45 ANKRD50 ANO3 ANPEP AP1B1 AP1S2 AP1S3 APIP APOBEC3B APOC3 APOL5 APRT ARAF ARF1 ARF3 ARF5 ARGFX ARHGAP11A ARHGAP12 ARHGAP17 ARHGAP19 ARHGAP6 ARID2 ARL6IP1 ARMH4 ARPC1A ARPP21 ART5 ASB17 ASF1B ASNS ATAD5 ATF3 ATG10 ATG101 ATOH8 ATP2C2 ATP6V0A2 ATP6V0C ATP6V1B2 ATP6V1E2 ATP8A1 ATRN AURKB B3GALNT2 B3GAT2 B3GAT3 B4GALT3 B4GALT6 B4GALT7 BACE1 BAG4 BANP BAP1 BATF BAZ2A BCL2 BCL2A1 BCOR BCR BECN1 BHLHE40 BIRC2 BIRC5 BLOC1S2 BLOC1S6 BMPR2 BOLA1 BOP1 BRCA2 BRCC3 BRMS1 BROX BUB1 BUB1B BUD23 C11orf71 C12orf56 C1orf94 C20orf141 C3orf52 C6orf52 C8orf33 C9orf57 CAB39L CACHD1 CACNG2 CALML4 CAMK1D CAMSAP3 CARNMT1 CAVIN3 CBFB CBLN1 CBR3 CBX5 CBX8 CCDC106 CCDC158 CCDC34 CCDC90B CCNA2 CCNB1 CCNB1IP1 CCNE2 CCNJ CCNL2 CCSER2 CCT4 CCT7 CD1B CD247 CDAN1 CDC20 CDC20B CDC25B CDC25C CDC26 CDC50A CDC7 CDCA2 CDCA3 CDCA4 CDCA5 CDCA7 CDCA8 CDCP1 CDH20 CDH6 CDIP1 CDK16 CDK17 CELSR1 CELSR2 CEMP1 CENPA CENPF CENPO CENPU CEP112 CEP41 CFAP58 CFD CHAF1B CHCHD3 CHCHD4 CHD1 CHDH CHM CHMP1B CHPT1 CIMAP1A CIRBP CISD2 CIT CKAP5 CKB CKS1B CLCN5 CLIP4 CLK2 CLMN CLOCK CLPTM1 CMTM8 CNEP1R1 CNR2 CNTNAP3 COASY COG4 COL6A3 COPZ1 COQ4 COQ5 COX19 COX6A2 CPO CPS1 CPSF1 CPSF4 CRABP2 CRB2 CREBL2 CRIM1 CRNKL1 CRYBA1 CRYBG3 CSKMT CSRP2 CSRP3 CSTF2T CTBS CTCF CTDNEP1 CTDSPL CTHRC1 CXADR CXCL1 CXCL14 CXCL8 CXorf38 CYB561 CYB5D2 CYP1A1 CYP24A1 CYP26B1 CYP2A13 CYP2B6 CYP4A11 DBF4B DBX2 DCLRE1A DDB1 DDB2 DDX21 DDX39A DDX41 DEFB125 DEFB129 DENND11 DEPDC1B DESI2 DET1 DGAT2L6 DHODH DHRS11 DHRS3 DHX35 DIRAS3 DIS3L DLG4 DNA2 DNAAF10 DNAI4 DNAJC8 DNAL1 DNAL4 DNER DNHD1 DNM1 DNMT1 DNPEP DOC2B DPEP2 DPF2 DPH6 DSCC1 DSN1 DTD1 DUS3L DYNC1LI1 E2F1 EAF1 ECT2 EDEM3 EEF1AKMT2 EEFSEC EFCAB12 EGR1 EIF2AK3 EIF3C EIF3D EIF4A3 EIF4E3 EIF6 EMC10 EME1 ENPP1 EOLA2 EPB41L1 EPCAM EPDR1 EPHB2 EPHB3 ERC2 ERLIN1 ESCO2 ESR1 ESYT1 ETFB ETNK1 EVX1 EXO1 EXOC5 EXOC8 EXOSC2 EXOSC6 F2RL1 FAM120C FAM174B FAM194C FAM20C FAM219A FAM43A FAM50B FAM89B FAM91A1 FANCA FANCD2 FANCG FANCI FARSA FBXL4 FBXO28 FBXO42 FBXO47 FBXO9 FBXW2 FBXW4 FDXACB1 FEN1 FGFRL1 FH FIBP FIGNL2 FKBP4 FLG FLI1 FLRT3 FLVCR1 FNDC3A FOXL1 FSCN1 FTSJ1 FUCA2 FXR2 FZD3 FZD5 FZR1 G3BP1 G6PC3 GABARAPL2 GABBR2 GABRR3 GALNT1 GAMT GAN GARIN4 GAS2L1 GATC GCLM GCNT2 GCOM1 GEN1 GFER GGA3 GIN1 GINS2 GINS4 GJB1 GLDC GLIS3 GMFB GMPPB GNB2 GNG10 GNPNAT1 GPATCH1 GPBP1L1 GPD2 GPHA2 GPI GPR162 GPR31 GRAMD1B GRAMD4 GRPEL1 GRPEL2 GSPT1 GSTA2 GSTCD GSX2 GTF2H3 GTF3C2 GTPBP2 GTSE1 GUCY1B1 GYS1 H1-0 H1-2 H1-3 H1-4 H1-6 H2AC11 H2AC13 H2AC17 H2AC20 H2AC21 H2AC4 H2AX H2BC1 H2BC12 H2BC13 H2BC14 H2BC17 H2BC26 H2BC3 H2BC9 H3C1 H3C10 H3C12 H3C13 H3C15 H3C3 H3C4 H3C7 H3C8 H4C14 H4C15 H4C16 H4C2 H4C3 H4C5 H4C8 H4C9 HADH HAS2 HASPIN HAUS4 HAUS8 HBS1L HBZ HEXB HGFAC HINT2 HJURP HLTF HMBS HMGCLL1 HMGN1 HMGN2 HMMR HNF4G HNRNPA0 HNRNPAB HNRNPUL2 HOXA5 HOXC9 HS2ST1 HSF1 HSPA1A HSPA8 HSPB1 HTATSF1 HTR1E HUS1 IARS1 ICOS ID1 IDE IDH2 IDH3A IFNA10 IFNA16 IFNB1 IFNK IFRD1 IFRD2 IFT122 IFT22 IFT27 IFT38 IGFBP1 IGFBP4 IL10RA IL12RB2 IL17A IL17F IL1R1 IL36A ILDR2 ILF2 ING1 INHBA INIP INO80B IPO4 IQGAP3 IRAK2 ISCA2 ITFG2 ITGA3 ITGB3 ITPR3 ITPRIP JAG1 JAKMIP1 JHY JKAMP KANSL1L KATNBL1 KBTBD6 KCNK18 KCTD3 KDM2A KIAA0825 KICS2 KIF15 KIF18B KIF20A KIF22 KIF24 KIF27 KIF3B KIF4A KIF4B KIF5B KIF5C KIFC1 KIR3DS1 KLF11 KLF4 KLHDC10 KLHDC2 KLHL18 KLHL3 KLHL42 KLK10 KNTC1 KPNA2 KRI1 KRT81 KRT86 KRTAP10-11 KRTAP10-9 KRTAP12-1 KRTAP12-3 KRTAP23-1 KRTAP5-7 LAG3 LAMA4 LAMP2 LAS1L LBR LBX1 LCE2A LCMT1 LEMD3 LENG1 LETM1 LGALSL LHX1 LILRB1 LMLN LMNB1 LMO2 LNPEP LNPK LONP1 LONRF2 LPGAT1 LPIN1 LPIN2 LRCH2 LRFN2 LRIT1 LRP11 LRP5 LRP8 LRR1 LRRC46 LRRC59 LRRC8B LRRFIP1 LRRIQ1 LRRK1 LSG1 LSM4 LTAP1 LUC7L2 LY6H LYPD1 LYZL1 MAB21L2 MAP2K1 MAP3K11 MAP7 MAPK8IP1 MAPRE3 MATN3 MAVS MBD5 MBLAC2 MBOAT1 MBP MCEMP1 MCM10 MCM7 MCOLN1 MDC1 MDM4 MDP1 MED13 MED20 MED30 MED31 MEOX1 METAP2 METTL21A METTL27 MFN1 MFSD1 MGAT5B MICAL2 MIER3 MIMS2 MIOS MIS18A MKRN2 MKS1 MMP2 MOB3A MORC4 MORN1 MPP1 MPZL2 MRGBP MROH9 MRPL1 MRPL58 MRPS27 MRRF MRS2 MRTO4 MSTO1 MT1F MTCL2 MTERF3 MTFMT MTHFS MTMR1 MTMR3 MTMR6 MTTP MTX3 MYCL MYEF2 MYG1 MYLK4 MYOZ3 MYRF MZF1 NAA15 NAA30 NAA40 NADK2 NANOS3 NCAPD2 NCAPD3 NCAPG NCAPH NCBP2 NDC1 NDC80 NDOR1 NDUFC1 NEK4 NEK6 NELFA NELFE NES NEXMIF NF2 NFIC NFU1 NGEF NIF3L1 NIN NINJ2 NIP7 NLE1 NLN NOC2L NOL3 NOM1 NOSIP NOX5 NPHP4 NPR3 NPTN NR1D2 NRARP NREP NRF1 NRIP2 NRSN2 NSFL1C NSMAF NSMCE1 NSUN4 NSUN5 NT5C NT5DC2 NTPCR NUCKS1 NUCLEOLIN NUDC NUDCD3 NUDT1 NUDT8 NUFIP2 NUMBL NUP188 NUP205 NUP210 NUP58 NUP62CL NUP85 NUP88 NUP93 NUS1 OAF OBP2B ODF2 OIP5 OPN1LW OR13F1 OR2A2 OR2F2 OR4C15 OR56A3 OR5A1 OR8D1 ORC1 ORC2 ORC6 OSGEP OSGIN2 OSTC OSTM1 OTUB2 OTULINL OXCT1 P4HTM PAEP PAFAH1B1 PAFAH1B2 PAK1 PALMD PANK2 PANK3 PARP2 PBK PBX3 PCDH20 PCED1B PCK2 PCNX3 PCOLCE PCYOX1L PDCD1 PDE10A PDGFC PDGFRA PDK3 PDPN PECR PELI2 PELO PEX19 PFAS PGGT1B PGP PHC3 PHGDH PHLDB2 PI4K2B PIGN PIGO PIH1D1 PILRB PIM2 PIP4K2B PITPNC1 PLA2G15 PLA2G2E PLA2G4A PLEKHA1 PLEKHN1 PLEKHO1 PLIN2 PLK1 PLPP4 PLRG1 PLXND1 PMAIP1 PMEPA1 PMF1 PMVK PNO1 POC1A PODXL POLA2 POLD1 POLE2 POLG POLR2A POLR2C POMGNT1 POMK POMT2 POP5 POP7 POPDC3 POU2F1 PPIG PPM1B PPM1G PPP1CA PPP1R3F PPP2R5E PRB1 PRDM9 PRELID2 PRELID3B PRIM1 PRKAA2 PRKD2 PRL PRODH PRPF19 PRPF40A PRPF6 PRR3 PRSS8 PRUNE2 PSCA PSG11 PSG9 PSIP1 PSMB2 PSMB7 PSMC3IP PSMC4 PSMD12 PSMD2 PSRC1 PTCHD3 PTER PTGR2 PTGR3 PTH2 PTHLH PTP4A1 PTP4A2 PTPN18 PTPN3 PTS PURB PUSL1 PXYLP1 PYCARD PYGO2 RAB6A RACGAP1 RAD18 RAD23B RAD50 RAD51 RAD54B RAD54L RAD54L2 RAD9A RALY RANGAP1 RAPGEF2 RARA RARB RASEF RASL11A RASSF1 RASSF2 RAVER1 RBBP5 RBM10 RBM12 RBM22 RBM23 RBMX2 RBPMS2 RBX1 RECQL4 REEP4 REEP5 RELT REX1BD RFC2 RFC3 RFC4 RFC5 RFT1 RHBDD1 RHBDL3 RIF1 RIMS3 RIN1 RIN2 RIOX1 RNASEH2A RNASEH2C RNF14 RNF149 RNF157 RNF168 RNF170 RNF181 RNPEP RPAP1 RPL39L RPRD1A RRM2B RRP9 RSAD1 RUMY4 RUVBL2 RXRA SACK1D SAFB SAP30 SASH3 SASS6 SCFD2 SCO1 SCRT1 SDC3 SEC24A SEC61A2 SELENOI SENP2 SEPHS1 SERINC3 SERPINB6 SERPIND1 SF1 SF3B3 SF3B4 SFXN1 SFXN5 SGK3 SGO2 SGPP1 SH2D2A SH3BP4 SH3GLB1 SH3RF1 SHCBP1 SHCBP1L SHOC2 SIGLEC15 SIN3A SIRPA SIRT1 SKA2 SKAP1 SLAIN1 SLC11A2 SLC13A4 SLC18B1 SLC1A5 SLC22A5 SLC24A1 SLC24A5 SLC25A11 SLC25A16 SLC25A23 SLC25A53 SLC2A10 SLC37A4 SLC39A6 SLC39A8 SLC6A8 SLC9C1 SLX9 SMAD3 SMARCA4 SMARCAD1 SMARCD1 SMARCD2 SMC1A SMIM14 SMN1 SMOX SNAI1 SNRNP40 SORBS3 SORL1 SOX7 SPACA3 SPAG5 SPAST SPATA17 SPATA22 SPATA45 SPIN4 SPINK4 SPRED1 SPTSSA SRD5A1 SREBF1 SRP68 SRSF2 SSX2IP ST3GAL3 ST6GALNAC4 ST8SIA1 STIL STK31 STRBP STX18 STXBP3 STYXL1 SUCO SUDS3 SUMF2 SUPT5H SURF1 SYNDIG1L SYT10 TACC3 TAF6L TAF9B TBC1D28 TBC1D30 TBC1D5 TBC1D7 TBCB TBX18 TBX20 TCERG1 TCOF1 TCP1 TCTN1 TDP1 TDRKH TEDC2 TESC TEX28 TGFBI THAP11 THAP3 THAP4 THAP8 THEM6 THOC6 THOP1 THSD4 THUMPD1 TICRR TIMM10 TIMM29 TIMP4 TK1 TLCD1 TLE3 TMA16 TMBIM4 TMCC2 TMED10 TMEM107 TMEM116 TMEM135 TMEM158 TMEM17 TMEM196 TMEM214 TMEM220 TMEM242 TMEM260 TMEM267 TMEM270 TMEM41A TMEM60 TMEM81 TMOD2 TMSB15A TNFAIP8 TNFRSF10B TNPO1 TOX2 TPI1 TPRG1L TPX2 TRAP1 TRIM28 TRIM4 TRIM63 TRMT1L TRMT2B TRMT5 TROAP TSFM TSHZ1 TSLIG3C TSPYL4 TSPYL5 TTC13 TTC39C TTL TTLL12 TTLL6 TUBA3D TUBA4A TUBB2B TUBB4B TUBG1 TULP3 TWF2 TXLNB TYMS TYRO3 UBALD2 UBE2C UBE2F UBE2S UBFD1 UBQLNL UBXN4 UCKL1 UCMA UFD1 UGT2B10 UHMK1 UNG UPF3A UPP1 UQCC3 USF1 USH1G USP11 USP12 USP13 USP17L2 USP28 USP33 USP46 USP5 VARS1 VASN VCP VN1R4 VPS54 WASHC4 WDHD1 WDR54 WDR62 WDR74 WDR83OS WFDC6 WNT7B WWC3 XIAP XPC XPNPEP3 XRCC2 YKT6 YRDC ZBTB10 ZBTB21 ZBTB33 ZBTB42 ZC3H18 ZCCHC14 ZCCHC2 ZCWPW2 ZDHHC13 ZFAND4 ZFHX3 ZGRF1 ZKSCAN1 ZMAT5 ZMYND11 ZNF185 ZNF197 ZNF22 ZNF239 ZNF337 ZNF395 ZNF460 ZNF488 ZNF492 ZNF524 ZNF683 ZNF721 ZNF724 ZNF730 ZNF740 ZNF76 ZNF813 ZNF862 ZNRD2 ZSCAN20 ZWINT ZZZ3

Column: pgen.1003821.s027.xlsx-Table_S15-Supplemental_Table_15_Enrichment_of_Ago1_bound_regulated_genes_in_Cancer_Pathways
Caption: including growth factors, tyrosine/serine/threonine kinases, G-protein coupled receptors, membrane-associated G-proteins, and nuclear DNA-binding/transcription factors (**Table S15**)  Enrichment of Ago1 bound/regulated genes in Cancer Pathways.(XLSX)  Click here for additional data file
Genes (319): ABL1 ACVR1B ACVR1C AKT1 AKT2 AKT3 APC APC2 APPL1 AR ARAF ARNT ARNT2 AXIN1 AXIN2 BAD BAX BCL2 BCL2L1 BCR BID BIRC2 BIRC3 BIRC5 BMP2 BMP4 BRAF BRCA2 CASP3 CASP8 CASP9 CBL CBLB CBLC CCDC6 CCNA1 CCND1 CCNE1 CCNE2 CDH1 CDK2 CDK4 CDK6 CDKN1A CDKN1B CDKN2A CDKN2B CEBPA CHUK CKS1B COL4A1 COL4A2 COL4A4 COL4A6 CREBBP CRK CRKL CSF1R CSF2RA CSF3R CTBP1 CTBP2 CTNNA1 CTNNA2 CTNNA3 CTNNB1 CUL2 CXCL8 CYCS DAPK1 DAPK2 DAPK3 DCC DVL2 DVL3 E2F1 E2F2 E2F3 EGF EGFR EGLN1 EGLN2 EGLN3 ELOB ELOC EP300 EPAS1 ERBB2 ETS1 FADD FAS FASLG FGF1 FGF10 FGF11 FGF12 FGF13 FGF14 FGF16 FGF17 FGF18 FGF19 FGF2 FGF20 FGF21 FGF22 FGF23 FGF3 FGF4 FGF5 FGF6 FGF8 FGF9 FGFR1 FGFR2 FGFR3 FH FLT3 FLT3LG FN1 FOS FOXO1 FZD1 FZD10 FZD2 FZD3 FZD4 FZD5 FZD6 FZD7 FZD8 FZD9 GLI1 GLI2 GLI3 GRB2 GSK3B GSTP1 HDAC1 HDAC2 HGF HHIP HIF1A HRAS HSP90AB1 HSP90B1 IGF1 IGF1R IKBKB IKBKG IL6 ITGA2 ITGA2B ITGA3 ITGA6 ITGAV ITGB1 JAK1 JUN JUP KITLG KLK3 KRAS LAMA1 LAMA2 LAMA3 LAMA4 LAMA5 LAMB1 LAMB2 LAMB3 LAMB4 LAMC1 LAMC2 LAMC3 LEF1 MAP2K1 MAPK1 MAPK10 MAPK3 MAPK8 MAPK9 MAX MDM2 MECOM MET MITF MLH1 MMP1 MMP2 MMP9 MSH2 MSH3 MSH6 MTOR MYC NCOA4 NFKB1 NFKB2 NFKBIA NKX3-1 NOS2 NRAS NTRK1 PAX8 PDGFA PDGFB PDGFRA PDGFRB PGF PIAS1 PIAS2 PIAS3 PIAS4 PIK3CA PIK3CB PIK3CD PIK3CG PIK3R1 PIK3R2 PIK3R3 PIK3R5 PLCG1 PLCG2 PLD1 PPARD PPARG PRKCA PRKCB PRKCG PTCH1 PTCH2 PTGS2 PTK2 RAC1 RAC2 RAC3 RAD51 RAF1 RALA RALB RALBP1 RALGDS RARA RARB RASSF1 RASSF5 RB1 RBX1 RELA RET RHOA RUNX1 RUNX1T1 RXRA RXRB RXRG SHH SKP2 SLC2A1 SMAD2 SMAD3 SMAD4 SMO SOS1 SOS2 SPI1 STAT1 STAT3 STAT5A STAT5B STK36 STK4 SUFU TCF7 TCF7L1 TCF7L2 TFG TGFA TGFB1 TGFB2 TGFB3 TGFBR1 TGFBR2 TP53 TPM3 TPR TRAF1 TRAF2 TRAF3 TRAF4 TRAF5 TRAF6 VEGFA VEGFB VEGFC VEGFD VHL WNT1 WNT10A WNT10B WNT11 WNT16 WNT2 WNT2B WNT3 WNT3A WNT4 WNT5A WNT5B WNT6 WNT7A WNT7B WNT8A WNT8B WNT9A WNT9B XIAP ZBTB16

Column: pgen.1003821.s027.xlsx-Table_S15-Unnamed_2
Genes (321): ABL1 ACVR1B ACVR1C AKT1 AKT2 AKT3 APC APC2 APPL1 AR ARAF ARNT ARNT2 AXIN1 AXIN2 BAD BAX BCL2 BCL2L1 BCR BID BIRC2 BIRC3 BIRC5 BMP2 BMP4 BRAF BRCA2 CASP3 CASP8 CASP9 CBL CBLB CBLC CCDC6 CCNA1 CCND1 CCNE1 CCNE2 CDC42 CDH1 CDK2 CDK4 CDK6 CDKN1A CDKN1B CDKN2A CDKN2B CHUK CKS1B COL4A1 COL4A2 COL4A4 COL4A6 CREBBP CRK CRKL CSF1R CSF2RA CSF3R CTBP1 CTBP2 CTNNA1 CTNNA2 CTNNA3 CTNNB1 CUL2 CXCL8 CYCS DAPK1 DAPK2 DAPK3 DCC DVL1 DVL2 DVL3 E2F1 E2F2 E2F3 EGF EGFR EGLN1 EGLN3 ELOB ELOC EP300 EPAS1 ERBB2 ETS1 FADD FAS FASLG FGF1 FGF10 FGF11 FGF12 FGF13 FGF14 FGF16 FGF17 FGF18 FGF19 FGF2 FGF20 FGF21 FGF22 FGF23 FGF3 FGF4 FGF5 FGF6 FGF7 FGF8 FGF9 FGFR1 FGFR2 FGFR3 FH FLT3 FLT3LG FN1 FOS FOXO1 FZD1 FZD10 FZD2 FZD3 FZD4 FZD5 FZD6 FZD7 FZD8 FZD9 GLI1 GLI2 GLI3 GRB2 GSK3B GSTP1 HDAC1 HDAC2 HGF HHIP HIF1A HRAS HSP90AA1 HSP90AB1 HSP90B1 IGF1 IGF1R IKBKB IL6 ITGA2 ITGA2B ITGA3 ITGA6 ITGAV ITGB1 JAK1 JUN JUP KIT KITLG KLK3 KRAS LAMA1 LAMA2 LAMA3 LAMA4 LAMA5 LAMB1 LAMB2 LAMB3 LAMB4 LAMC1 LAMC2 LAMC3 LEF1 MAP2K1 MAP2K2 MAPK1 MAPK10 MAPK3 MAPK8 MAPK9 MAX MDM2 MECOM MET MITF MLH1 MMP1 MMP2 MMP9 MSH2 MSH3 MSH6 MTOR MYC NFKB1 NFKB2 NFKBIA NKX3-1 NOS2 NRAS NTRK1 PAX8 PDGFA PDGFB PDGFRA PDGFRB PGF PIAS1 PIAS2 PIAS3 PIAS4 PIK3CA PIK3CB PIK3CD PIK3CG PIK3R1 PIK3R2 PIK3R3 PIK3R5 PLCG1 PLCG2 PLD1 PML PPARD PPARG PRKCA PRKCB PRKCG PTCH1 PTCH2 PTEN PTGS2 PTK2 RAC1 RAC2 RAC3 RAD51 RAF1 RALA RALB RALBP1 RALGDS RARA RARB RASSF1 RB1 RBX1 RELA RET RHOA RUNX1 RUNX1T1 RXRA RXRG SHH SKP2 SLC2A1 SMAD2 SMAD3 SMAD4 SMO SOS1 SOS2 SPI1 STAT1 STAT3 STAT5A STAT5B STK36 STK4 SUFU TCF7 TCF7L1 TCF7L2 TFG TGFA TGFB1 TGFB2 TGFB3 TGFBR1 TGFBR2 TP53 TPM3 TPR TRAF1 TRAF2 TRAF3 TRAF4 TRAF5 TRAF6 VEGFA VEGFB VEGFC VEGFD VHL WNT1 WNT10A WNT10B WNT11 WNT16 WNT2 WNT2B WNT3 WNT3A WNT4 WNT5A WNT5B WNT6 WNT7A WNT7B WNT8A WNT8B WNT9A WNT9B XIAP ZBTB16

Column: pgen.1003821.s020.xlsx-Table_S8-Unnamed_7
Caption: PC-3 cells following Ago1 knockdown with a pool of 3 Ago1-specific siRNAs (siAgo1) (Figure **S8**)  Genes upregulated by Ago1 knockdown (>1.2 fold, P<0.05).(XLSX)  Click here for additional data file
Genes (1134): AASS ABCA13 ABCA5 ABCC3 ABCC5 ABCC9 ABCD2 ABHD18 ABI3BP ABL2 ACADSB ACKR3 ACP6 ACSF2 ACSL1 ACTG2 ACTN1 ACTRT3 ADAM8 ADAMTS12 ADAMTS6 ADARB1 ADCY9 ADGRF1 ADGRV1 ADM ADNP ADPRM AFAP1 AFF1 AFTPH AGBL5 AGR2 AHNAK2 AIDA AKAP11 AKAP13 AKR1B1 AKR1B10 AKT3 AKTIP ALDH1B1 ALG1 ALG14 AMACR AMIGO2 AMOTL2 ANAPC1 ANGPT1 ANKRD1 ANKRD12 ANKRD13C ANKRD29 ANKRD30B ANXA1 ANXA2 ANXA3 ANXA5 ANXA6 AOX1 APAF1 APBB2 APC APOF APOL6 APOOL APPBP2 AREG ARF4 ARHGAP18 ARHGAP23 ARHGAP29 ARHGAP31 ARHGAP42 ARHGDIB ARHGEF28 ARID5B ARL1 ARL17A ARL4D ARL8A ARPP19 ARRB1 ARRDC3 ARSD ASB9 ASH1L ATF2 ATL3 ATOSA ATP11C ATP1B3 ATP5MJ ATP5MK ATP6V0A1 ATP6V1D ATP8B1 ATXN1 AZIN1 B2M B3GALT1 B4GALT4 BAG2 BANK1 BCAM BCAT2 BCCIP BCHE BCLAF3 BCR BDNF BDP1 BHLHE41 BID BIRC3 BKGD BMP2K BMP4 BNC2 BPNT1 BPTF BRI3 BRIP1 BST2 BTN3A2 BTRC C10orf67 C12orf75 C1D C1S C2CD3 C2CD5 C2orf15 C4BPB C5 C5AR1 C5orf46 CA5B CACUL1 CALCOCO1 CALD1 CALM2 CAMK2D CAND2 CAPG CAPRIN2 CARMIL1 CASP3 CAST CAV1 CAV2 CAVIN1 CAVIN2 CBFA2T2 CBL CBLB CCBE1 CCDC112 CCDC125 CCDC146 CCDC15 CCDC69 CCL5 CCN1 CCN2 CCND1 CCNT2 CCNYL1 CD163L1 CD164 CD24 CD2AP CD40 CD46 CD59 CD9 CDC42EP3 CDH11 CDH13 CDH3 CDK12 CDK7 CDKN1A CDRT4 CEBPD CEP15 CEP170 CERCAM CGRRF1 CHCHD3 CHD2 CHD6 CHD8 CHD9 CHIC2 CHML CHMP2B CITED2 CLDN1 CLDN14 CLEC2B CLIC4 CLTRN CLU CNN2 CNOT7 COBLL1 COL12A1 COL4A2 COL4A5 COL5A2 COL8A1 COMMD6 COPZ2 COX10 COX7B CPA3 CPA4 CPED1 CPQ CREB3 CREB3L1 CRY1 CRYZ CSNK1D CSNK1G3 CSRP1 CTCFL CTH CTNNAL1 CTSB CTSC CTTNBP2NL CWC15 CXCL5 CYB5A CYBRD1 CYSTM1 CYTH1 CYTH3 DAB2 DAW1 DCAF11 DCAF4 DCBLD2 DCLK2 DCTN5 DCUN1D3 DCUN1D4 DDAH1 DDX20 DDX60L DEK DENND3 DGAT2 DGKH DHFR DHRS1 DHRS7 DHX57 DIO2 DIS3 DLG1 DNAAF19 DNAAF4 DNAI3 DNAJB6 DNAJC1 DNAJC14 DNAJC15 DNASE1L1 DOCK10 DOP1B DPH3 DPP4 DPYD DRAM1 DRAM2 DST DSTN DTX2 DTX3L DUSP1 DUSP10 DUSP14 DUSP5 DXO DZIP1 ECM1 EDN1 EEF1A1 EEF1E1 EFNA5 EFNB2 EGFR EHD1 EHD2 EHF EIF1B EIF3H EIF4A2 EIF4B EIF5A2 ELL2 ELOVL4 EMB EMC3 EMP1 EMP3 EMSY ENC1 EP300 EPB41L2 EPC2 EPG5 EPHA7 EPS8L2 ERAP1 ERBB3 ERBIN ERCC2 ERCC4 ERCC6 EREG ERP44 ERRFI1 ESCO1 ETNK2 EVA1A EVI5 EXOC6 EXOC6B EXT1 EYA3 F2RL2 F3 FABP4 FADS3 FAHD2A FAM110B FAM131B FAM219B FAM221A FAM24B FASTKD2 FASTKD3 FAT4 FBXL20 FBXL3 FBXL5 FCHO2 FCHSD2 FERMT2 FGD6 FGF1 FGF5 FGFBP1 FIG4 FIGN FMN1 FNBP1 FOSL2 FOXN2 FRAS1 FRMD6 FRRS1 FSD1 FSTL1 FYCO1 FYN FYTTD1 GAB2 GABARAP GABARAPL1 GABPA GADD45A GADD45B GALNT3 GAS6 GBA1 GBA2 GBP1 GBP2 GBP4 GCH1 GCSH GDAP1 GDE1 GDPD1 GFM1 GFPT2 GKN2 GLCCI1 GLIPR1 GLIPR2 GLMP GLRX GLS GLT8D2 GM2A GNG11 GNG12 GNG2 GNS GPER1 GPR176 GPR87 GPRC5B GRAMD2B GRN GSTK1 GSTM3 GSTM4 GTF2A2 GTF2H1 GTF3C6 GULP1 GXYLT1 H2BC12 HADHB HBD HDAC9 HDX HEATR5A HEG1 HERC5 HEXIM1 HIF1AN HIGD1A HIVEP1 HLA-B HLA-C HLA-DPA1 HLA-G HMGCS1 HMOX2 HNF1B HNRNPA1L2 HNRNPM HPS5 HYCC1 IER3IP1 IFI16 IFI27 IFI27L2 IFI44 IFI6 IFIT1 IFNE IFT46 IGF2BP1 IGFBP5 IGSF10 IKBIP IL13RA2 IL18 IL1A IL31RA IL32 IL33 IL37 IL6 IL6ST IL7 IL7R INO80C INTS14 IP6K2 IPO5 IPO7 IQCJ ISCA1 ITGB8 ITGBL1 ITM2A ITM2C ITPRID2 IVNS1ABP JARID2 JAZF1 JCAD JMJD1C JOSD1 KCNC1 KCND2 KCTD13 KCTD2 KDSR KGD4 KHDRBS3 KIAA0232 KITLG KLC1 KLHL24 KLHL26 KLHL4 KMT2C KPTN KRABD4 KRIT1 KRT17 KRT34 KRTAP19-2 L1CAM LAMA1 LAMP3 LAMTOR3 LAPTM4A LARP4 LATS2 LAYN LBH LCP1 LGALS3BP LGTN LHFPL6 LIMA1 LIPA LIPH LLPH LMNTD2 LMO7 LPAR6 LPP LRRC8D LRRTM3 LSM1 LURAP1L LY96 LYPD6B LYPLA1 LYSMD3 LYST MACF1 MACIR MAFK MAGED2 MAGEH1 MAGI1 MAMDC2 MAML2 MAN2A1 MAP2K3 MAP3K14 MAP3K20 MAP3K5 MAP3K7CL MAP4K3 MAPRE2 MARF1 MAST4 MATN2 MBD2 MBIP MBOAT2 MCTP1 MCU MECOM MED23 MED28 MEGF9 MEIS3 METTL14 MFGE8 MGLL MGST1 MGST3 MIER1 MITD1 MITF MKNK1 MLLT3 MME MMUT MORN2 MOSPD1 MPHOSPH6 MPLKIP MPP7 MREG MRNIP MRPL33 MRPS14 MRPS15 MRPS6 MSMO1 MTF1 MUC1 MUC7 MXD4 MYCBP2 MYCT1 MYEOV MYL12A MYL12B MYL9 MYO1B MYO5C NAB1 NABP1 NAT1 NAV3 NBEA NBEAL1 NCF2 NCK1 NDEL1 NDP NDRG3 NDUFA2 NDUFAF2 NDUFB3 NDUFS4 NEDD4L NEFL NEIL1 NEK11 NEK7 NETO1 NEXN NF1 NFAT5 NFIL3 NFKBIA NID2 NIPSNAP3A NKRF NLRP13 NMNAT2 NNMT NOL4L NPC2 NPEPPS NPHP1 NPPB NR2F2 NR3C2 NRAS NRXN3 NT5C2 NTN4 NTNG1 NUAK2 OAS1 OCIAD1 OCLN ODAD2 OGFRL1 OLFM4 OLR1 OPHN1 OPTN OR4D11 OR5K2 OR8A1 ORC4 OSBP2 OSBPL8 OSER1 OTUD1 OXTR PALLD PALS1 PAM PAPSS2 PAQR3 PARP8 PAX8 PBX2 PCDH7 PCDHA6 PCID2 PCLO PCNX4 PDCD10 PDCD1LG2 PDE12 PDE3A PDE4DIP PDGFD PDGFRB PDLIM5 PDZD2 PEA15 PEG10 PELI1 PEX11B PHACTR4 PHF20 PHF21A PHF6 PI3 PIAS3 PICALM PIGB PIK3C2A PIK3R3 PIN4 PIP4K2A PIP5K1A PISD PKD2 PKN2 PKP2 PLAC1 PLAG1 PLCB4 PLCXD3 PLD3 PLEKHA5 PLEKHB1 PLEKHO2 PLK2 PLPP1 PLSCR4 PMM2 PNMA2 PNRC1 POGLUT2 POLR2K POLR3G POLR3GL PPM1K PPME1 PPP1R3C PPP2R5C PRKCA PROCR PRPS1L1 PRR16 PRRG1 PRRG4 PRSS23 PRSS35 PSEN1 PSTPIP2 PTAR1 PTCH1 PTK2B PTMA PTPN12 PTPN14 PTPN21 PTPN4 PTPRJ PTX3 PUS3 PUS7L PYGO1 PYROXD2 QKI RAB10 RAB11A RAB19 RAB23 RAB29 RAB2A RAB2B RAB30 RAB35 RAB3B RAB41 RAD1 RALB RALGPS2 RAP1B RAP2C RASA4 RASAL2 RASGRP1 RBBP9 RBIS RBM17 RBM25 RBMS2 RBMS3 RBPJ RELN RESF1 REV3L REXO2 RFTN1 RFX5 RFXANK RGMB RGS17 RHBDL2 RHOBTB3 RHOJ RHOT1 RICTOR RIMS1 RIPK2 RLIM RNASET2 RND3 RNF11 RNF111 RNF150 RNF2 RNF217 RNF38 RNF6 RNFT2 ROR1 RPE65 RPL15 RPL18A RPL21 RPL26L1 RPL27A RPL31 RPL34 RPS12 RPS27L RPS29 RPS3A RRAGB RRAGC RSBN1L RSU1 S100A10 S100A11 S100A4 S1PR1 SAA1 SAA2 SAMD5 SAMD9 SAMD9L SAMHD1 SATB1 SAV1 SCARA3 SCD5 SCHIP1 SCML1 SCN3A SCN8A SCN9A SCRN1 SCRN3 SEC14L1 SEC22B SEC23A SECISBP2L SELENOW SEMA3C SEMA6D SENP6 SERF1A SERPINB4 SERPINB5 SERPINB7 SERPINE1 SERPINH1 SERTAD4 SEZ6L2 SFXN2 SGK1 SGMS1 SH2D4A SH3BGRL SH3D19 SHANK2 SHISA3 SHLD2 SKIL SLC15A4 SLC16A2 SLC16A6 SLC16A7 SLC16A9 SLC25A12 SLC25A25 SLC25A37 SLC25A51 SLC2A3 SLC30A1 SLC35C1 SLC35D2 SLC35G1 SLC38A2 SLC44A2 SLC7A11 SLC7A6 SLCO1B3 SLFN12 SLIT2 SLITRK6 SLMAP SLPI SMC5 SMCO2 SMIM15 SMIM8 SMPD3 SMURF2 SNAPC1 SNRPN SNX1 SNX12 SNX5 SOAT1 SOCS2 SOCS3 SOCS5 SORT1 SOS1 SP110 SP140L SP5 SPINK6 SPPL2A SRPK2 STAG2 STAT3 STAT6 STEAP1 STK38 STK4 STK40 STS STX11 STX3 STX7 STXBP6 SUGCT SUMO1 SUPT4H1 SYDE1 SYDE2 SYNC SYNE1 SYNJ2 SYT11 SYTL2 TAB2 TAB3 TACSTD2 TAF1D TAF2 TAGLN TAOK3 TAP1 TAPBP TCEAL1 TCEAL6 TCEAL9 TCF7L1 TCP11L1 TEAD1 TENT2 TFDP2 TGFB2 TGFB3 TGFBR3 TGIF2 TGM1 THOC2 THSD1 TIMP2 TINF2 TLCD5 TM4SF1 TM4SF18 TM6SF1 TM7SF3 TM9SF2 TMCC1 TMCO1 TMEM14B TMEM14C TMEM167B TMEM171 TMEM184B TMEM217 TMEM219 TMEM230 TMEM25 TMEM263 TMEM40 TMEM45A TMEM50B TMEM51 TMEM62 TMEM87B TMEM97 TMOD3 TMPRSS4 TMSB4X TMUB2 TNFAIP1 TNFAIP3 TNFAIP6 TNFSF15 TNIK TNRC6A TNS3 TOB1 TOR1AIP2 TP53BP2 TPM1 TPM2 TPM4 TPMT TRAFD1 TRAK2 TRAM2 TRANK1 TRAPPC8 TRERF1 TRIB2 TRIM16 TRIM21 TRIM22 TRIM23 TRIM38 TRIM5 TSC22D2 TSPAN1 TTC17 TTC23 TTC3 TTC32 TTF1 TUBA1A TUBB6 TUFT1 TUSC3 TUT7 TXN TXNDC11 TXNIP UBA3 UBE2G1 UBE2H UBE2Q2 UBE2V1 UBE3D UBL3 UBXN8 UFSP2 UGCG ULBP2 UQCRFS1 USB1 USF3 USP10 USP16 USP18 USP25 USP53 USP8 USPL1 UST UTP15 UTRN UVRAG VAMP3 VEGFC VEPH1 VEZT VGLL3 VPS37A VPS4B VPS50 VSTM1 VWDE WARS2 WDR1 WDR26 WDR37 WFDC3 WNT5A WSB2 WWC1 WWC2 WWP1 WWTR1 XPO6 YAE1 ZBTB1 ZBTB37 ZBTB4 ZBTB9 ZC3H12A ZDHHC20 ZDHHC7 ZDHHC9 ZFAND3 ZFAND5 ZFAND6 ZFC3H1 ZFHX3 ZFP1 ZFP36L1 ZFYVE21 ZFYVE26 ZHX3 ZMAT3 ZMIZ2 ZNF12 ZNF124 ZNF134 ZNF221 ZNF227 ZNF322 ZNF33B ZNF343 ZNF350 ZNF367 ZNF394 ZNF419 ZNF420 ZNF441 ZNF493 ZNF528 ZNF546 ZNF559 ZNF609 ZNF618 ZNF625 ZNF639 ZNF70 ZNF700 ZNF713 ZNF770 ZNF804A ZNF816 ZNF836 ZNF844 ZNF90 ZSWIM6
